Paper: PMC13366324
Source: Rummagene, which extracts columns of genes from supplementary tables. Genes are given as human symbols even where the study used another organism, and not in the table's order.

Column: v1.xml-Table_3-DEG; v1.xml-Table_3-Ensemble_Gene_ID
Genes (37): PRKAR2B ETS1 PGF PRKG1 PLA2G4A VEGFB AKT2 PIK3CB PKD1 EDN1 GUCY1A1 SPHK1 LEPR EDNRB SEC11A KDR HSPB1 VEGFA PLCB1 MAPK6 ECE1 GNA11 PTGS2 AKT1 LEP VEGFC RAC1 CRYAB HIF1A FLT4 RAF1 FLT1 ADCY9 PRKD1 PIK3R1 ADCY3 GUCY1B1
